Gene lists read by software from the paper's tables and supplementary files (Rummagene). Names were converted to human gene symbols, whatever the organism studied; row order is not kept.

Genes (18): ACE2, TNF, ICAM1, MAPK14, IL2, IL6, TP53, AKT1, IL10, STAT1, MAPK3, MAPK1, PTGS2, CASP3, EGFR, IL4, ALB, MAPK8
Column: main.nxml--Targets
Caption: cell differentiation [4]. The detailed herbal combination, active compounds and mechanisms are illustrated in **Table 4**  The high frequency herbs, active compounds, targets and pathways concluded from TCM prescriptions [4,113]ACE23CL proCOX-2CASP3IL-6MAPK1MAPK14MAPK8EGFRIL-2TNFCCL-2IL-10IL-1BIL-4STAT1TP53AKT1ALBICAM1MAPK3

Paper: PMC7857050
